Paper: PMC4131830
Source: Rummagene, which extracts columns of genes from supplementary tables. Genes are given as human symbols even where the study used another organism, and not in the table's order.

Column: dsu002.pdf-5-A9
Genes (5): C4A, C2, C7, SEMA4D, C9
